Gene lists read by software from the paper's tables and supplementary files (Rummagene). Names were converted to human gene symbols, whatever the organism studied; row order is not kept.

Genes (7): SCRG1, TAC1, STMN2, CDKN1A, NELL1, FOSB, SLC2A3
Column: Table_1.xlsx-Table_S1-Table_S1_The_common_7_gene_list
Caption: Click here for additional data file

Genes (2348): ANKRD30A, TDO2, CEP112, THEM6, KRT33A, P2RX6, APCDD1L, JUNB, SERGEF, IZUMO1, SKA1, NPRL2, MFAP2, ASPDH, SEMA4D, NT5C1A, FOXO4, PNMA2, ADCYAP1R1, XYLB, ZIC3, ATM, OSBPL3, LCK, PNPLA4, PLEKHG7, SLC25A20, OR1A1, SPSB4, LEPR, ASGR2, ISM1, PPM1E, SRY, TNFSF15, LOC102724250, CETP, TMCO6, GPR132, TNF, MAPKBP1, CD52, TPX2, LRRC10B, WIPF3, LY86, SCN5A, HIPK4, CA5A, VWA5B1, IGF1, REST, CA4, SERPINA5, TBX20, LTBP3, WDR46, KDELR3, PCDHAC1, MAG, HPD, ARHGAP33, MTMR10, SLC7A10, TF, SNTN, KLC3, CDK18, CYP11B2, IL17RB, ITGAM, MMP2, ZBTB6, HLA-DRB4, LIN28A, THAP3, SLN, SIGLEC16, C1QTNF3, GARIN2, CDC42BPG, SIAH2, PCDHB12, ADAM15, CXCL16, KLF15, ANKRD7, PAPPA2, MYL3, C1QTNF9, VEGFD, STAT1, NBEAL2, DGAT2, FAM194C, PNLIPRP2, LDHAL6A, TMEM176A, PANX3, NRGN, HBG1, SOHLH2, USP9Y, HLA-DRB1, RABL3, ONECUT3, DCAF4, VEGFC, RAC2, SPMIP8, CLDN5, SCGB3A2, C9orf57, CHRNE, ATP4B, FABP7, FUT9, NKX3-2, NCF1, SEL1L3, SPATA3, MAP1B, PRKAR2B, STX1A, HSD3B2, CLDN9, JCHAIN, SMN1, ELSPBP1, RAET1E, OR2F1, CCNB1, RSPO2, JUND, PDCL2, MGAT4C, GREM2, CLU, TCF21, CCN1, IRX5, TMEM132C, BTG2, OR2C3, TP63, RARG, EGR2, BORCS6, UMOD, NELL1, GALNT18, HLA-DQB1, PTPRT, PPP1R3C, TRA2A, PHACTR1, TYRO3, PCYT1B, CACNG5, PRELP, WNT7B, PNMA8A, CYBB, TMEM150B, KDM7A, CCDC62, MAB21L1, PGF, UCP2, TSR1, CCKBR, PLAAT1, HPCA, HTR7, SHARPIN, CDKN1A, TEX101, IGF2BP1, MRC2, SLC31A1, GABRB1, PLK2, UCN, GPR171, NGEF, MUC3B, MMP3, GNS, TRAF4, CIDEC, LBX1, NPAS2, VWA3B, ABHD14A, COL6A2, NPTX2, CLDN8, ACSM2B, EBF2, ADAM29, AGA, KCNJ5, PKIA, BICD1, ARHGDIG, NIPSNAP1, ST8SIA1, SPATA22, CSPG4, EXOC3L4, ATP6V1B1, NTHL1, SHISA9, IGLL1, FBXL15, MPPED1, RALGPS1, SOCS6, ATG9B, WNT1, C14orf132, MYT1L, PGAM2, THBS4, YBX3, PIN1, TCF7, IGFBP6, ID2, HERC4, ZNF160, GPX8, MYLK4, PDE6A, TXNDC8, HESX1, ANKFN1, OAS1, NBL1, ESPN, PRDM14, ZIC2, AGER, ATF3, CD82, BRD4, SSX2B, FMO1, SERTAD1, CCZ1B, FBXW12, GRK1, HEPACAM2, COL1A2, COL5A1, CABP7, HS3ST4, IFRD1, CLMB, FCN1, PCDHGA4, TIMP4, ALAS2, CT47A1, LRRC17, BMP5, RPL22L1, ZFHX3, MOGAT2, ARHGEF9, POMC, TOB1, ICAM4, TREML2, GEMIN4, PTGS1, PTX3, PRR35, SMR3B, RTP4, CTPS1, MMP9, KCNS3, ARX, BCL6, UTY, G6PD, SNAI1, LPIN3, NFKBIA, NUDT1, PIGA, MXI1, GDF15, ALDH3B2, SCNN1D, SYNGR3, DST, CHST7, OTUB2, TK1, ARPP21, ZFAND5, N4BP3, SRD5A1, ABI3BP, PNPLA7, GAS2L1, ASB15, KRT18, PLA2G2A, GSDMB, ALDH5A1, C1orf21, ARRB2, CLCA4, OPRPN, COL9A1, PHLDA1, TSC22D3, ESF1, STC1, PCSK1, ELOVL3, TRPC3, CDON, CD48, TNP2, NFKB2, CPO, LOX, PDLIM4, BRCA1, NAT16, CXADR, HMOX1, FGF13, MBL2, HSPA6, GPR37, TNFRSF11A, AGXT2, TECRL, BHLHE41, WFDC10A, FZD2, IL13, H2AC16, MTG1, TRIM58, EDIL3, AKAP9, IFNA4, KCNK15, NLRP13, ADGRF5, WNT2, GPC5, COQ8B, EBLN2, MBD3L1, HDAC7, AEBP1, LILRB2, F12, GSTZ1, ANKRD11, CYP1A1, TECTA, MTSS1, PORCN, ZNF562, DEFA6, TM7SF2, BTG1, CCDC154, SCEL, ISL2, PRKG1, HAPLN2, TEKT2, GTF2A1, DPYD, NFIL3, CBR1, RGS2, SLC6A19, FGFBP1, SHISAL1, VNN2, GABRG1, TNFRSF11B, CITED1, P2RY6, CRISPLD2, SLC28A2, WASF3, ACADL, DOCK4, SH3PXD2A, PRSS1, BTN3A2, GJA9, BTNL9, SCGN, IGSF11, CNOT8, SCO2, SLCO4A1, PCNX1, NEUROG3, ZKSCAN4, GPSM2, UCMA, SAC3D1, PDE11A, PHKA1, CDO1, TBC1D28, KLF13, KCNIP2, CNGA1, RTP5, CFAP100, CKS2, UBE2O, ERVW-1, HOXA1, ANO3, CCN5, GTF2H2, PLK3, PRAP1, GLDC, CD4, CIT, SLC9A2, NOS1, BHLHE40, LENG8, MINAR1, CMKLR2, SLC2A2, CNMD, IL1R2, EPB41, TNC, H4C8, GADL1, SYNE2, CSN3, GJD2, MXRA5, LHX2, GABRA2, ATXN2L, SLC39A4, HP, LAMA2, ERMAP, MSANTD3-TMEFF1, LIPG, CSN1S1, CABYR, APOBEC3G, CD180, CFAP161, ACOT7, RAB11B, CYP2S1, EYA4, SYK, HOXC10, OSM, TTC9B, TRAF3IP3, PTPRO, NNMT, OR10C1, GRIN2D, RIMS3, GALNT10, TRARG1, ZNRF4, OLFM1, XKR4, GLRA3, CASQ2, LGALSL, SOX3, CYTH3, LRFN2, SCG2, PLXNB1, SLC6A11, PMM2, NEDD9, GRAP2, CLDN22, PRDX4, TRA, CTNND2, MAPK4, RGS1, CRIP3, DUSP5, TPD52L1, NMI, NPC1L1, NREP, GBP6, KIF1C, MARCO, KLHDC7A, SELE, CAPG, PLG, PODNL1, TTC3, UPP2, SEMA3C, TNFSF12, MCOLN1, EPHA3, THBS1, HSPA12A, TMEM232, PTGS2, ZNF134, GZMM, RELN, TMSB4Y, GPR4, FKBP10, THSD7B, TPRN, CCDC182, CACNG1, TFRC, MAP3K13, SACK1D, SLC6A6, LMNB2, ZFP37, SYCP1, S100A8, ITCH, GSC2, SIL1, ITGA7, SEPTIN4, PRKAA2, CD1E, DNAJC28, APBA1, RAD51B, CCNJL, SERPINH1, HS3ST5, CNTN3, APOC3, ADGRV1, ACE2, AGBL1, RPS4Y1, ANG, PCDHB6, SALL1, NUP58, OR7C2, PDE6B, RASEF, CDKN2D, FGGY, CTSH, TAC1, ATG16L1, HLA-DMB, ZMAT4, UHRF2, PPIC, NALF2, PECR, SULT1E1, CEMIP, FLT3, TNFRSF10B, VAMP8, PPP1R1A, FBXL2, ATF6B, INKA2, CAMK4, NKX2-5, CBR3, RHOB, TBC1D31, NVL, OR51I2, KNL1, PPARG, PAX3, IBA57, FOS, SLC5A11, HSPA1L, ATP8B3, NKX6-1, HJV, SH3BGRL3, DSPP, CBY3, TAS2R10, SERHL2, ANKRD33B, KCNA2, DUX1, CRYBG2, NAPRT, AOAH, LTC4S, CKAP2, CBX4, DUSP8, GJB1, MNDA, OGN, SNTG1, RAC3, ZBTB16, LAIR1, RXFP2, ADGRD2, CD2BP2, SHD, CXCR4, CD37, RAPSN, ARSF, TMEM221, PSG2, SORBS1, CYP4F12, ARL4C, OR1E1, IL13RA2, CD36, TMCO4, SLC29A4, MTUS2, AKAP6, DDX43, MT2A, ACACB, SELP, KRTAP5-8, PSPH, MAGEA9, AKR1B10, HSPB6, SLC27A2, GJB2, RNF19A, DEFB107A, CNN1, CCDC198, VPS41, DLX1, SHMT1, MYO18B, SERPINE1, LAMP3, PRRC2C, ABCA9, ART3, SLC6A8, CXCL3, FAM131B, PKN3, RASSF6, ASB11, C19orf47, MAP2K7, NIPAL3, C6, TMEM252, DNAJB5, PLA2G2C, MPIG6B, ADAMTSL3, SEMA4C, ZPBP, SH3GL3, MVP, SSR4, PNRC1, KCNA1, PCK1, ENPP7, RPA3, MAS1L, SAMD4B, CSPP1, ABHD8, ROR2, PRSS33, CNTFR, GJA4, ABLIM1, OXTR, SP110, OLIG1, ACOD1, SIX1, VCAM1, KBTBD11, MAGEB1, CST6, EHHADH, HACD4, ZNF862, TBX5, MDK, PAQR4, LRP3, SLC23A2, SLC25A41, MS4A2, COX6A2, GLS2, TNMD, RIPOR2, EN1, CYP2C18, DEPP1, MUC4, FADS1, THBS2, GABRR1, CDC20, TMEM177, CBLB, FOXM1, ANXA9, DPYSL3, SEBOX, COL23A1, TMIGD2, CD79A, SCD5, TAS2R45, MGST1, PSORS1C2, HAS1, FCGR1A, CDH7, TRAPPC10, RGS19, IFIT1, CAPN14, STAG3, SLC2A1, KCNE2, GADD45B, CDH3, LGALS1, ABCC12, TAF1C, VGF, HNMT, ELF5, MGAT5B, GJB6, CCDC88C, PYCARD, NQO2, BTN3A1, SEC31B, TNFAIP3, TNFSF11, NKTR, GRAMD2A, PRX, ACLY, CCL19, DDX3Y, GML, SERPINI2, ITGBL1, TLR7, TEX55, MACC1, CDH2, B3GAT1, S100A9, KRT13, CDIPT, GUCA1A, ZNF711, PBXIP1, ARK2C, CDY1, FUCA1, PIM1, CCNB2, GRN, PPP1R14B, IFI27, DNPH1, PVR, FAM227B, APOB, VLDLR, MATCAP1, TMEM259, BSN, IFNA14, ADAM8, CHRNA4, GDAP1L1, NFIC, ADAMTS1, BLNK, CBX8, PDZK1IP1, CGA, KCNJ16, CH25H, GALNT3, IRF8, SLC2A14, CXCL2, SSX2IP, TLR3, RCAN3, GGT5, NME8, AZGP1, RGS3, IFNA10, MC4R, IL20RB, COXFA4L2, SLC22A6, SORL1, TBC1D19, EYA2, ARHGAP22, ALOX5, FCRL4, NSUN6, TLE3, FSTL3, MICOS10-NBL1, COXFA4L3, PLTP, GSTT1, GPR39, CALB2, AFM, RSAD2, CCNT1, NDUFB7, ANKRD2, LMO7, ZKSCAN7, SPTLC2, ZNF669, CDK2AP2, PLD3, CCL3, SLC44A1, CNTNAP2, ACSM2A, MAT1A, SMLR1, TNKS2, BGN, OR2B2, FAM169A, GDA, LIPC, RUFY2, ARR3, YKT6, HSD11B1, ORC1, FGF14, GP5, FRMD4A, DLEU7, CD14, MYOM3, PKP2, GRM1, LTB, EDEM2, CYB5A, CDC42EP2, GRAMD1C, SLC7A3, OTOR, CLIC3, FSCN1, FOXO3, TULP1, PSPN, KRT25, LSM14B, POU5F1B, COL8A1, PCDHB13, NLGN3, LILRA4, FNDC11, LBP, PDZRN4, MVB12A, EMP1, LIPE, ITGA5, PSG9, HEPACAM, CDK5, GNG7, HEXB, UGCG, KERA, FOXJ1, SFI1, WNT11, STEAP2, GABARAPL1, DTX1, PEBP4, CHRM1, DDO, SPDYE2, DGKB, DAB1, LINGO1, NPFFR2, B3GALT2, MAOA, PAQR9, RNF126, SLC18A1, COLQ, SPON1, CCDC87, SCRG1, SLC15A3, PPP1R9A, SLC39A2, TBXAS1, KCNJ11, TEAD3, KIF13A, CLEC3B, GGTLC2, H2BC3, ARC, AMPD1, DES, CASQ1, GMDS, STK17B, ANKH, CXCL13, CSAD, PHF14, CORO1A, KRTAP4-11, MYH15, MMP7, CLMN, MBTD1, CST1, DRD4, EPHA5, HEMK2, CNFN, ROPN1B, ARHGEF38, AGT, ABCA3, FHL1, IRAG2, LRRC69, NAA15, PVALB, ETS2, PCDH15, TMOD4, CDC42EP3, NID1, IL11RA, OR4F16, AURKB, RBM38, PITX3, COL1A1, RS1, TNXB, WFDC1, PRR11, SH2D3A, GPR88, RPE65, CTH, SCN2A, SLC16A4, TPSAB1, LCAT, CACNA1G, PSG4, TUBAL3, RTN4RL2, SPANXB1, SAMD14, SAMD10, PLAU, DAB2, GOLGA6L6, SHROOM3, GHRH, MAPRE3, IGK, MMP26, STK11IP, LRRC37A, ANGPTL7, RND1, IL2RB, ADAM7, DENND2C, PTGDR2, CDH16, CD83, ASPG, TEDDM1, DNAJB1, TYROBP, MYOG, KRTAP4-4, FAP, NPY2R, GRB14, ITPKB, GOLM1, MN1, SLC25A10, CSF1R, SLC19A2, FCGR3B, BZW1, ADGRB1, P3H3, TBKBP1, TRIM55, ADM, SLC39A14, SLC5A12, FGF23, ADGRB3, CRYAB, CTXN3, ICAM3, OLFML1, ZFP36L2, H2AC7, DLGAP2, PNPLA2, C17orf75, TM4SF1, IL4, ABTB3, ELAVL2, AKT2, P2RX3, KCNJ10, KIF2B, AHR, IL1R1, CNPY4, OR8D2, OLR1, SGCA, REPS2, IHH, GNAT3, MAOB, IER3, LAG3, GREB1L, PI3, WNT5A, PTHLH, ITPKC, RAG1, TRIL, PCYT2, CTNNB1, LYPD3, AKAP5, ABL2, SETD1A, TMPRSS12, ADH6, PLEC, MXD1, SLCO1B1, NYX, CFAP221, RTL8A, SLC34A1, BTBD16, ATP5F1B, PFKFB3, CRIP1, FGF8, SLC26A3, DHFR, KRTAP1-5, FGG, COCH, IL1B, ARSJ, SLC2A3, UGT2B4, TASL, OR1F1, DNASE1L3, BBOX1, TNFAIP6, MAGI1, YDJC, NEGR1, SPATA19, LYZL6, PDE8B, MYC, DPP10, CHRNB1, CFAP92, PDGFA, RAPGEF1, CPA1, BLCAP, ADAMTS9, LRWD1, AMPH, FUT5, VASH1, RRM2, PLAAT4, DNAJC3, PRSS54, ATP8B1, C1R, AOC2, CPVL, DUSP4, ST8SIA4, SIK1, ZBTB7C, APOA4, HTR1D, FAM171A2, GPM6A, PRR19, GJA5, GNLY, SPRR2G, RCN3, TSPAN11, KCNC2, HRH2, KCNN4, DMKN, PCDHGA10, NTF3, FAM9B, KASH5, CD27, SHC2, ZSCAN10, CCL20, PAGE1, R3HCC1L, FBLN2, HOXA11, TYMS, BRSK2, VN1R2, GABPA, FGF9, BCL7C, NDRG2, H1-10, CELF2, ARHGAP25, IL15RA, CDKN2A, WTIP, TST, FRMD1, AOX1, PABPN1, COL4A3, LRTM1, FGF4, POU4F1, CCNE2, CDA, CYLC1, SLC37A4, PURG, TGM2, SLC27A6, TRIM54, C1QL1, ACTR3C, SF3A2, RTP1, CCDC190, CNGB1, ATP10B, TEX11, ZNF79, PACS1, PCDH17, FKBP11, MT1H, CCNL1, RBFOX1, H4C9, CCDC38, PRSS23, CLIC6, FGR, XRCC3, IFNA5, H1-4, DQX1, EPHB2, GALNT17, HSPA1A, FGF21, RBM4B, RAB6B, MEST, MARCKS, FSD2, WNT5B, XAF1, CCL13, TGIF1, ANGPTL8, BTN3A3, PKN1, SCD, CRABP2, KCNK2, SELL, NMUR1, ATRIP, DIP2A, CBX6, ALDH1L1, NEUROD1, CYBA, CRISP2, PNPLA3, HEBP2, GREM1, SERPINA3, CADM2, ALPK1, FLRT3, A2ML1, CR1L, FOXI1, SUGCT, HOXD11, KLHL4, SLC17A6, PPBP, FABP4, EGFR, GPR183, APOE, HBB, CA12, DFFB, TCIRG1, ZNF721, LRRC3, OR2L13, WFIKKN2, EFNA4, CYP2W1, SEZ6L2, C2, PLEKHA4, GALNT14, KCNN2, ADM2, LILRB1, NAGPA, ALOX15B, NPY1R, AGPAT2, TSACC, NR4A1, MTCL2, USP46, PPP3CC, ICOS, KIR3DS1, UAP1, FAM107A, CLGN, GPR65, CHRNA1, RARS2, KIAA1586, PRIM1, ISLR, TEX46, ITGB2, AP1S1, PRUNE2, ANOS1, DPP4, MAGEB18, EPCAM, MNX1, ASCC3, BEST3, PABPC1L2A, FLRT2, GPM6B, GPAM, NGLY1, PLAAT5, TMEM217, EIF5A2, FAM153A, TNFRSF17, RASL10A, KCNB2, ALOX12B, WIF1, ARHGAP5, SCGB1D2, SEMA3A, C22orf31, EDNRB, ERICH1, FOLR2, ORAI3, CRABP1, MSR1, LMAN1, SDC3, OR2S2, LIF, ZNF668, INSIG1, CNGB3, IFNLR1, ALDH3A1, CATSPERG, CLCN1, STATH, ZNF814, FKBP5, PTN, BCAT1, APOL1, CES1, IL23R, SLC6A3, IFI44L, ARK2N, RTN4RL1, WDR43, NICOL1, ANKRD36B, LOXL1, MSX2, GLI1, IREB2, RCVRN, COL9A3, TREM2, THAP9, INCENP, REPS1, NAP1L3, AQP10, CFAP107, KCNK3, PURB, C4A, ABCC3, XYLT1, LAMA3, SOCS3, SDS, TJP2, NOC4L, DLGAP5, HPGDS, CLDN3, NPAS1, NOS2, SPO11, PTGDS, TIMP1, EXD1, H2BC13, STAB1, TTLL13, ZBTB38, GZMA, TLR5, EMP3, PRKAG3, KLK12, CCNC, HIRIP3, CSK, NLGN4Y, SYCP2, DSG1, H1-2, RPL17, PDZRN3, BAGE, KDM6B, RIMS1, GIMAP4, SLC37A1, HSD17B6, LYPD5, CORO2A, GRIA2, GFAP, IP6K3, KRTAP7-1, YJU2, H1-0, SYN2, GLRX, PRAF2, CD3D, TRIM43, MATN3, ZNF696, LST1, LTA, CD7, LHFPL5, PLPP3, USP44, ZFHX2, ASB12, LGALS13, KIR2DS1, FAM47E, KLF9, FBP1, GUCY2F, SCUBE3, KIAA0408, BST1, HSH2D, CDH9, SLC22A1, RHBDD3, TGFBR3, KRT5, MAPK11, EFNA1, P4HA3, XRCC2, DPT, OR10D3, PGM5, SYT9, CDH11, CTSK, KLHL25, CCR5, GYG2, LY6G6D, TM4SF5, PGGT1B, BDKRB2, MYH4, LPL, ASTN1, KRT31, HLA-DOA, CFAP47, MRAP, PCDHB5, BTG3, BTC, ORAI2, PDE5A, OTX1, PCDH1, SAXO5, EIF1, DPYS, TRPM5, MZF1, ARL4A, RPGR, CCL15, HSD11B2, DCHS2, REV3L, PPP1R12B, B4GALNT4, SV2B, DSCAML1, ADH1A, TAS2R50, TEF, PLAC1, LRRC56, CHD1, NUBP2, ATF4, CIART, MT1G, HIPK2, DUS4L, TMEM178B, KLF4, LXN, DNM1, CSMD3, STEAP1, KRT80, RAD51AP1, HLA-DQB2, SLC29A3, CHD1L, SPRY2, GABPB1, SPEN, HBD, GNA13, CABP1, BRME1, HOXA2, MT4, SPP1, DNMT3A, HLA-DPB1, DGKK, FOXH1, SPOCK3, IFNA2, DGKH, TPPP3, ABCC2, SPI1, DUSP1, GUCA1B, AQP8, CD22, IQCF5, NPAP1, MAFF, CEBPA, OR7A17, HRH4, LRP2, HBZ, SPX, CYP2C19, MAJIN, MFGE8, SACK1B, NABP2, SLC10A3, GATA1, NEFM, ENTREP1, CNKSR1, CATSPER2, ANGPTL3, TNNI1, GAGE1, GOLGA8A, PBOV1, NANOS1, MT1F, KRT6B, RGS13, RNF186, SORCS2, CDH20, MFAP4, ASPA, HS6ST3, GLB1, FPR3, SAMD12, PDK4, FFAR3, SPP2, MAFK, GABRA4, HARBI1, PPL, ATP1B4, PTPRCAP, OR10H2, PIGQ, IMPG1, TRIB1, PMAIP1, CECR2, CDKN2B, TEX36, ZNF155, SOCS1, PKD2L2, PLXNB2, FOXP3, MSTN, HTR1E, HIC1, CD2, NAMPT, PRAMEF11, MYOM2, MOGAT1, GPR18, JMJD7, GLUL, JPH1, FOSB, KRT38, SERPINA7, DLK2, GPR75, ME2, PATE2, WASL, ACTL7A, SLC16A6, LY75, SLC30A4, KLB, APOA1, SUSD5, TUNAR, TP53RK, RASGRP1, PSD3, NET1, GALNT13, LMOD1, ZNF329, GAN, CEACAM6, RTN1, JUN, PCLAF, SCNN1G, KCNA4, ANXA13, FGFR4, SLC22A3, NRG4, GKAP1, P2RX7, KAZALD1, COLEC10, IFI30, CHPF2, CAPN13, HORMAD1, POU1F1, FAM217A, TGM4, SAA1, AVPR1A, HAUS2, S100P, RGS16, LAMA4, LOC100652777, MTHFD2, LUZP2, ALG13, NR4A2, PPP1R3A, ZNF527, POR, THBD, PLXNC1, SNRPA1, USH2A, TOP3B, PPARGC1A, GDF10, RBPJL, IL17A, NFKBIZ, TTYH1, ACSL1, MPL, KISS1, RPA4, LRRC15, AMELY, ANGPTL4, HDC, ABLIM3, PXDNL, ACR, ACSM3, TRPM1, ZFP36, SDC1, MTNAP1, FOXC2, OR7E24, INSR, FXYD5, NR4A3, CDC42EP4, LONRF1, THY1, EREG, MAB21L2, CD74, CENPA, CEBPD, PCOLCE, TLCD4, H2AC8, ADORA3, CNR1, DYNLRB2, CARTPT, CXCR2, EPM2A, PDE4B, LAS1L, CRYBB1, ZNF257, NR5A1, SYT17, SLC4A2, NPR3, ATF5, TTC22, TMEM35A, RGSL1, ACVR1C, GCHFR, OR8B8, ARHGAP6, CALY, TMEM63C, GALP, ICAM1, DHX34, GBE1, APOD, TIPARP, ATXN7, GARIN1B, SHH, CYB561D1, TRIM46, SRRM2, CPSF6, ENTPD2, MIS18BP1, KCNJ15, ADPRH, AFP, CIITA, WWC2, LVRN, CSRP2, SLPI, NEU1, FLNB, PLEK, SCN2B, KCNV1, ZFP14, WHAMM, LOC100533997, PRRG3, TRIM50, PIWIL1, OCM2, PALM, AGR2, GLYAT, LIPA, PLIN2, TM4SF4, IL6, AQP7, MUC13, PRODH2, NR1D1, VEGFA, IL36R, LIPF, CX3CR1, VAV1, EGR3, MMP13, FOSL2, IKZF1, BSCL2, LGMN, RBPMS, SLC35G3, HLA-DQA1, CACNA1S, GPD1, SLC25A37, MAP10, CTAG1A, SLC5A2, LY6E, TPSB2, TOX3, KCNQ4, FADS3, C9, ART1, GALNTL5, BIK, BSG, MRGPRF, NEUROD4, GAMT, MAD1L1, TOP2A, GMPPA, C3orf49, PATJ, SP1, ANK3, TWIST1, FDX1, ALX4, MTNR1B, SLC4A4, CABS1, ALOX12, ZSCAN23, ACKR1, UNC5A, DDIT3, TCP10L, MACF1, EPHA7, DDIT4, PSG5, NOS3, XKRX, ARMC8, PGLYRP1, ZNF135, AQP3, RERGL, SUN3, CHL1, DUOXA2, SLC5A3, IL1RAPL1, SPRY1, TAOK1, GAP43, BNIP3, SLC16A7, ZNF611, CLDN10, PHC2, ZBTB14, SYNPO2L, LILRB4, PCDHB7, SOX13, CYSLTR2, ID3, CD28, SEC23A, PDCD1LG2, FBXO40, FNDC9, CLCN4, MYORG, BTBD2, ZBTB43, CYP3A7, FANCF, TMEM213, CPA3, PDE1B, CAPSL, SNX10, BARD1, HTR2B, ULBP2, AREG, PHF21B, SPATA25, FOSL1, PLA2G15, RRAS, ADAM10, FAM86B1, PLIN4, HAND1, TTLL6, SLC1A2, PSG7, MAGEA10, CTSO, FCGR3A, ST3GAL1, TSN, MAN2B1, RAMP2, MAGEB4, POU4F3, RFPL1, IFNK, AGTR1, HDAC9, CITED2, RETN, PARP4, TMEM106C, CXCL10, RNF150, SMC2, ZFP30, SHANK2, COL4A4, LMOD2, MAGEC2, CHRDL1, SCAND3, LYL1, IER5L, CYP4B1, TRIM25, DYM, ADH1B, SLC5A6, SSPN, ROBO1, KLF6, FANCC, NFKBIE, MYH11, CHIT1, DEFB103A, DUSP2, LEP, MZT2B, ATF7IP, ACP5, NYAP1, P3H4, TMEM100, TIAM1, CCL4, ZNF423, NR3C2, NDC80, PIM2, CLK1, PRKCZ, HK3, SCAF4, GPSM3, MMP1, RGS22, KLK5, GLRB, GINS1, ZWINT, ARID5A, KLHL31, CETN2, GRHL2, BAIAP2L2, OR4D2, VWA7, KCNF1, FASN, SULF1, HIBCH, SLC2A4, RFX4, VKORC1, UNC5D, GALNT1, PCDHGA3, SRPX, EIF1AY, MMP14, CSF2RA, SLC68A1, PSCA, ZNF835, FABP2, EPB41L4B, SPIB, SLC7A5, SMPDL3B, SLCO1B3, CHML, CLCNKA, SHOC1, ALX1, CTDP1, HCK, TTLL1, RHOBTB3, LDLR, CHRM4, C8B, RARRES1, PFKFB1, AKR7A2, ZBTB44, CHST2, PCDHB11, TRIM14, KCNA3, COL3A1, IL3RA, PAPSS2, HACD1, SEMA4B, ZNF670, CHRFAM7A, ADAM28, ZNF10, IRX4, ZFAND2B, ARHGAP4, ZNF831, PNMT, RBP1, CYP2A13, RABGAP1L, GPX2, KCNJ14, TM6SF2, RORB, ENC1, ZNF74, EPS8L3, IL20RA, NKX3-1, GFER, DEPTOR, CFI, SEMA5A, NOL4, C8A, UGT2B15, DMRT1, NPR1, RIT2, CA2, POF1B, IL18, PTK6, CGB1, FADD, ZDHHC11, GALR1, MYF6, PLS1, P2RY14, CCDC184, CUL7, AOC1, RHCE, NAIP, EML1, THRSP, SPPL2C, BMPR2, SERPINB5, STPG3, IGH, POLR1B, MVD, TMEM45A, REN, ADH1C, ECEL1, ARSI, GPA33, KIF24, ZIC1, SLC25A47, TAS2R19, OR1D5, MBTPS2, MECR, BTBD18, CD177, IFT70A, SIGIRR, ACAP1, KCND1, NID2, CYP27A1, ABCA5, HMGB2, ATP1A1, LRP12, LRCH1, LCOR, SNX17, VSIG2, PAX7, NOX4, DHX57, CIMIP5, INHBB, CCL14, MTNR1A, GOLGA6L4, SGSH, AMDHD2, LRRC32, ADIPOQ, PTPRF, CCDC144A, HLA-DRA, PTCH2, SLAMF9, B3GALT1, EGR1, CDC42EP5, FIBCD1, RIC3, NCOR2, KLHL1, MAP3K15, GPRC5A, DDX21, AMER2, PSMB9, KCNH8, FREM2, GEM, DYRK3, GRIA1, KIF11, DRD1, UTS2, SRPK3, ECM1, MT1X, PHKB, SPRR3, ADCY1, SH2D1A, IPO8, TMEM156, EPHA4, SMOC2, TEX38, TM6SF1, AGBL4, MCL1, ATXN1, CNTNAP1, BOLL, ATP1A2, CALML5, SLC25A31, AANAT, PPP5C, LASP1NB, TFF2, CCL18, P2RY2, SAMD11, KRTAP13-1, BICDL2, ERAP2, FADS2, EPB41L2, DNALI1, CDH19, SENP3, HNF4G, CILP, CCL25, PACSIN3, CRY1, ADCY7, CFAP57, PLEKHH3, GAL, IER2, ANGPT1, SSX4, THRAP3, NUDT11, PLXNA2, CALHM4, KY, ASPSCR1, SSTR3, PLIN1, TSPAN8, AOC3, TRIML2, CXCL8, PNMA3, NPIPA5, KLHL28, IL40, TFR2, FMNL1, IRS2, FDXR, P2RX2, PTPRC, ABRACL, TMEM272, DDX31, SLC18A2, GRPR, SVOPL, ADAMTS3, MAP3K8, TOM1L2, NCR3LG1, TLR8, WFDC6, GDNF, SERPINE2, CERCAM, MYF5, TAS2R43, PINLYP, SDC4, PDZD7, H2BC11, CTSS, RARRES2, HTR2C, GPC3, NFAT5, INHBA, UTF1, G0S2, HYAL4, DHODH, FOXD1, AMER3, STK31, SPATS1, LCA5L, KRTDAP, SLC17A3, EPN1, MME, GCH1, SGCG, KIR2DL3, LTB4R, NR1H2, SLC75A1, TCHH, PPP1R15A, CYP27B1, PLPPR3, KANK4, TINAGL1, PLEKHS1, CEMIP2, PC, STMN2, KLK7, HLA-DOB, PCDHGC3, HBA1, ZNF536, KDM5D, BRINP1, PROM1, SLC6A20, CD207, RRS1, GP6, CHI3L1, NT5C1B, DKK2, IL20, EPYC, SBNO2, TAS2R4, ERCC6L, DPPA3, RRAD, GADD45A, MYH13, C1QB, IL2RG, KCNQ1, ASIP, DBNL, TRHR, TBX6, COPZ2, XIRP2, GTF2A1L, LMOD3, MANEA, FPGT-TNNI3K, SLC9A5, MYOC, DPPA4, COMP, JSRP1, APOC2
Column: Table_1.xlsx-1_IntersectDEGs-The_common_DEGs_in_5_Datasets_1_1_represents_this_gene_differential_expression_in_this_data_set_0_0_represents_this_gene_is_not_a_DEGs_in_this_data_set
Caption: Click here for additional data file

Paper: PMC9204521
